Gene lists read by software from the paper's tables and supplementary files (Rummagene). Names were converted to human gene symbols, whatever the organism studied; row order is not kept.

Genes (16): CD14 CD19 CD24 CD27 CD38 CD4 CD44 CD63 CD69 CD8A CEACAM8 FUT4 ITGAM KIT NCAM1 PTPRC
Column: 41467_2024_54684_MOESM1_ESM.pdf-3-target

Paper: PMC11599746
